Paper: PMC12003144
Gene lists read by software from the paper's tables and supplementary files (Rummagene). Names were converted to human gene symbols, whatever the organism studied; row order is not kept.

Column: fonc-15-1485386.nxml-Table_1-Gene
Genes (17): BAP1, CBFB, CDK12, FAT1, GLI1, KAT6A, KMT2D, LRP6, MLH1, NCOR2, NOTCH2, PNRC1, PRKDC, PTPRT, RSPO2, TP53, ZFHX3
